Paper: PMC3645723
Gene lists read by software from the paper's tables and supplementary files (Rummagene). Names were converted to human gene symbols, whatever the organism studied; row order is not kept.

Column: ijms-14-07897.nxml--P4_ATPase
Caption: The pathophysiological characteristics of P4 ATPase deficiencies in mice and humans are summarized in **Table 1**  Overview of mammalian P4 ATPase deficiencies and their pathophysiological characteristics in mice and humansATP8A1ATP8A2ATP8B1ATP8B2ATP8B3ATP8B4ATP8B5ATP9AATP9BATP10AATP10BATP10DATP11AATP11BATP11C
Genes (14): ATP8B1, ATP10B, ATP10A, ATP11A, ATP8B4, ATP11B, ATP8A2, ATP11C, ATP8B3, ATP8B2, ATP10D, ATP8A1, ATP9A, ATP9B
